Gene lists read by software from the paper's tables and supplementary files (Rummagene). Names were converted to human gene symbols, whatever the organism studied; row order is not kept.

Genes (7): SMARCA4 IL1RN IL23A TNIP1 TSC1 TNFAIP3 RNF114
Column: ard-70-9-1641.nxml--Controls
Caption: OR 0.54 (0.43–0.70), p = 9.1×10−7; rs17728338, TNIP1, OR 1.49 (1.23–1.80); p = 3.5×10−5) (**table 1**)  Summary statistics for primary case–control analysis of seven previously identified psoriasis SNPsGene*IL23ATNIP1RNF114TNFAIP3TSC1SMARCA4IL1RN

Paper: PMC3147229
